Source: Rummagene, which extracts columns of genes from supplementary tables. Genes are given as human symbols even where the study used another organism, and not in the table's order.

Genes (16): CXCL1, CXCL10, CXCL11, CXCL12, CXCL13, CXCL14, CXCL16, CXCL17, CXCL2, CXCL3, CXCL5, CXCL6, CXCL8, CXCL9, PF4, PPBP
Column: BMRI2020-6107865.nxml--Gene
Caption: 3 and associated with age, TNM stage, N stage, and M stage in TCGA (**Table 4**)  Correlation of CXC chemokine gene expression and clinical characteristics of patients with colon cancer in TCGACXCL1CXCL2CXCL3CXCL4CXCL5CXCL6CXCL7CXCL8CXCL9CXCL10CXCL11CXCL12CXCL13CXCL14CXCL16CXCL17

Paper: PMC7150705
